Paper: PMC5537045
Gene lists read by software from the paper's tables and supplementary files (Rummagene). Names were converted to human gene symbols, whatever the organism studied; row order is not kept.

Column: v1.xml-Table_1-Genes_Affected
Genes (5): DMP1, ENPP1, FAM20C, FGF23, PHEX
